Paper: PMC6232104
Source: Rummagene, which extracts columns of genes from supplementary tables. Genes are given as human symbols even where the study used another organism, and not in the table's order.

Column: 41389_2018_94_MOESM1_ESM.docx-0-GENE_SYMBOL
Caption: (non-metastatic cancer cells) did not display a significant difference (Fig. 1c and Supplementary Figure **S1D**)  Supplemental Figures
Genes (49): ADCY8, ADRA2A, ADRA2B, ADRA2C, APLNR, BDKRB1, C3, C5AR1, CCL20, CCL27, CCR1, CCR5, CCR7, CCR9, CXCL1, CXCL13, CXCL2, CXCL3, CXCR5, FPR2, FPR3, GRM3, GRM6, GRM8, HCAR1, HRH3, HTR1A, HTR1B, HTR1F, NMU, NPY, OPN1MW2, OXGR1, P2RY4, PTGER3, PYY, RGS7, RXFP3, S1PR4, SAA1, SSTR1, SSTR2, SSTR3, TAS2R10, TAS2R13, TAS2R39, TAS2R46, TAS2R7, TAS2R9

Column: 41389_2018_94_MOESM2_ESM.xlsx-Sheet1-Gene_Symbol
Caption: NGS data set for MUC15 vs. Nthy-ori-3-1 filtered by 2 fold
Genes (2209): A1BG, A1CF, A2M, AASS, ABCA4, ABCA8, ABCA9, ABCB1, ABCB4, ABCC8, ABCG1, ABCG8, ABI3, ABI3BP, ABO, ACE2, ACKR4, ACKR5, ACMSD, ACOD1, ACOT12, ACOX2, ACP4, ACP5, ACP7, ACSBG1, ACSS3, ACTA1, ACTL10, ACTL6B, ACTL7B, ACTN3, ACTRT2, ADAM20, ADAM22, ADAM23, ADAM28, ADAM32, ADAMTS10, ADAMTS16, ADAMTS17, ADAMTS20, ADAMTS8, ADAMTS9, ADAMTSL2, ADCY10, ADCY8, ADCYAP1R1, ADGRA1, ADGRB1, ADGRB3, ADGRF1, ADGRF4, ADGRG3, ADGRG7, ADGRL2, ADGRL4, ADGRV1, ADH6, ADIPOQ, ADORA2A, ADRA1A, ADRB3, AFP, AGBL1, AGMAT, AGMO, AGRP, AGTR1, AGXT2, AHSG, AIF1, AIPL1, AIRE, AKR1C1, AKR1C3, AKR1D1, ALDH3B2, ALDH8A1, ALDOB, ALK, ALOX12B, ALOX15, ALOX5, ALPK3, AMELX, AMN, AMPD1, AMPH, AMTN, AMY2A, ANGPTL1, ANGPTL3, ANGPTL8, ANKDD1B, ANKK1, ANKRD30BL, ANKRD35, ANKRD55, ANKRD6, ANKRD62, ANKUB1, ANO1, ANOS1, ANTXR2, ANXA8, ANXA8L1, AP3B2, APCS, APLNR, APOA4, APOBEC4, APOC4, APOF, APOL5, AQP5, AREG, ARHGAP20, ARHGAP24, ARHGAP28, ARHGAP6, ARHGAP8, ARID3C, ARL14, ARMH1, ARMS2, ARSL, ART1, ASB11, ASB2, ASB4, ASCL2, ASIC4, ASIP, ASPG, ASPN, ASTN1, ASZ1, ATCAY, ATG9B, ATOH7, ATP10A, ATP13A4, ATP1A2, ATP2B3, AURKC, AVPR1A, AZGP1, AZU1, B3GNT6, BAALC, BARX1, BCHE, BCL11A, BCL6B, BEAN1, BEND5, BGLAP, BGN, BHLHA9, BHMT2, BIN2, BIRC3, BLID, BMP15, BMP3, BMP4, BMP7, BPIFA2, BRDT, BRINP2, BRINP3, BST1, BTC, BTK, BTLA, BTNL8, C10orf62, C10orf71, C11orf16, C11orf21, C11orf42, C11orf52, C11orf86, C11orf91, C16orf89, C16orf96, C18orf63, C19orf67, C1QTNF4, C1QTNF5, C1QTNF9B, C1S, C20orf173, C2CD4B, C2CD4C, C2orf66, C3, C3orf49, C4BPB, C5AR1, C5AR2, C6orf58, C7, C8G, C8orf88, CA10, CA12, CA13, CA2, CA3, CA9, CABCOCO1, CABP4, CABS1, CACHD1, CACNA1B, CACNA1D, CACNA1E, CACNA1H, CACNA2D3, CACNA2D4, CACNG2, CACNG3, CACNG5, CACNG7, CADM2, CADM3, CALHM4, CALHM6, CALN1, CALR3, CALY, CAMK1G, CAPN11, CAPN9, CAPNS2, CARD11, CARD16, CASP1, CASP10, CASP4, CASQ1, CASQ2, CATIP, CATSPERG, CAV3, CBLC, CBY3, CC2D2B, CCDC13, CCDC141, CCDC170, CCDC178, CCDC184, CCDC185, CCDC196, CCDC38, CCDC54, CCDC63, CCDC70, CCDC85A, CCL11, CCL20, CCL22, CCL23, CCL26, CCL27, CCL3, CCL8, CCN5, CCN6, CCND2, CCNP, CCR1, CCR2, CCR4, CCR5, CCR7, CCR9, CCRL2, CCSER1, CD14, CD164L2, CD180, CD200, CD200R1L, CD209, CD24, CD244, CD248, CD300C, CD33, CD38, CD3G, CD40LG, CD79B, CD80, CD84, CD86, CD93, CD96, CDC20B, CDCP2, CDH13, CDH15, CDH18, CDH20, CDH23, CDH4, CDH7, CDH8, CDH9, CDX4, CEACAM1, CEACAM18, CEACAM20, CEACAM5, CECR2, CELA1, CELF4, CEND1, CFAP144, CFAP210, CFAP276, CFAP299, CFAP47, CFAP91, CFAP95, CFB, CFHR3, CFI, CGA, CH25H, CHAT, CHGA, CHI3L2, CHL1, CHMP4C, CHRD, CHRDL2, CHRNA1, CHRNA9, CHRNB4, CHRND, CHRNE, CHRNG, CHST1, CHST4, CHST5, CIB2, CIBAR2, CIDEC, CILP2, CIMAP1B, CIMAP3, CIMIP6, CIROZ, CKM, CLCA4, CLCN1, CLCNKB, CLDN14, CLDN17, CLDN2, CLDN20, CLDN8, CLEC2B, CLEC4A, CLEC4F, CLIC5, CLRN3, CLUL1, CMKLR1, CMTM2, CNGA1, CNGA3, CNGA4, CNKSR2, CNMD, CNNM1, CNTFR, CNTNAP3B, COBL, COL11A1, COL13A1, COL14A1, COL1A2, COL24A1, COL25A1, COL28A1, COL4A3, COL4A4, COL6A6, COLEC12, COMP, COX7A1, CPA1, CPA5, CPB1, CPED1, CPLX2, CPLX4, CPN1, CPN2, CPNE6, CPO, CPT1C, CPXM1, CREB3L3, CREG2, CRH, CRHBP, CRHR1, CRHR2, CRIP3, CRISP2, CRISPLD1, CRYAA, CRYBB3, CRYGD, CRYM, CSDC2, CSF2, CSF2RA, CSF3, CSH2, CSMD1, CSMD3, CSN3, CSRNP3, CSRP3, CST4, CST9L, CT47A1, CT47A10, CT47A11, CT47A12, CT47A3, CT47A4, CT47A5, CT47A6, CT47B1, CT55, CTCFL, CTLA4, CTNNA2, CTNND2, CTRC, CTSE, CTTNBP2, CTXND1, CUX2, CWH43, CX3CR1, CXCL1, CXCL13, CXCL3, CXCL5, CXCL8, CXCR5, CXXC4, CXorf66, CYB5R2, CYGB, CYLC2, CYP11A1, CYP17A1, CYP19A1, CYP1A2, CYP1B1, CYP21A2, CYP24A1, CYP26A1, CYP2B6, CYP2C18, CYP2C8, CYP2C9, CYP2D6, CYP2E1, CYP39A1, CYP3A43, CYP3A7, CYP3A7-CYP3A51P, CYP46A1, CYP4F11, CYP4F12, CYP4F2, CYP4F3, CYP4X1, CYP8B1, CYSLTR2, DACT3, DAPP1, DCAF8L1, DCDC2B, DCHS1, DCHS2, DCLK3, DCN, DDC, DDI1, DDIT4L, DDX25, DEFB109B, DEFB118, DEFB134, DES, DEUP1, DGKB, DGKG, DGKI, DHX58, DIO1, DIPK1C, DIRAS3, DKK2, DLG2, DNAAF1, DNAAF6, DNAH12, DNAH3, DNAH8, DNAI1, DNAJC12, DNAJC5G, DNALI1, DOK2, DOK6, DPEP1, DPEP2, DPP4, DPP6, DPPA3, DPPA4, DPYS, DRAM1, DRC11, DRC7, DRD1, DSC1, DSPP, DTHD1, DTNA, DTX4, DUOX2, DUOXA1, DUSP29, DUSP4, DYTN, EBF2, EDA2R, EDAR, EDNRA, EDNRB, EFCAB12, EFCAB9, EFCC1, EFS, EGF, EHF, EIF4EBP3, ELANE, ELAVL2, ELAVL3, ELF3, ELOA2, ELOVL4, EMCN, ENDOU, ENKUR, ENPEP, ENPP2, ENPP5, ENTPD3, EPB41L3, EPB42, EPHA3, EPHA4, EPHB6, EPX, EPYC, ERAS, ERICH5, ERICH6, ERICH6B, ERN2, ERVV-1, ESM1, ESPNL, ESRRB, ETNPPL, ETV1, EVI2A, EVI2B, EVPLL, F13B, F2RL3, F5, F7, F8A2, FAAH2, FABP5, FABP6, FAM110B, FAM110C, FAM110D, FAM124B, FAM133A, FAM13C, FAM151A, FAM162B, FAM170B, FAM180A, FAM180B, FAM184A, FAM209B, FAM20A, FAM25A, FAM25C, FAM25G, FAM47B, FAM50B, FAM78B, FAM9B, FAR2, FAT3, FBLL1, FBN2, FBP2, FBXL7, FBXO15, FBXO40, FBXW12, FCAR, FCGR2A, FCGR2C, FCGR3B, FCRL5, FCRL6, FCRLA, FER1L6, FES, FETUB, FEV, FEZF2, FFAR1, FFAR2, FGA, FGB, FGD5, FGF14, FGF17, FGF22, FGF7, FGF9, FGFBP2, FGR, FLI1, FLRT3, FLT3, FN3K, FOLR1, FOXA2, FOXA3, FOXB2, FOXD3, FOXD4L1, FOXD4L4, FOXD4L6, FOXI1, FOXN1, FOXQ1, FOXS1, FPR1, FPR2, FPR3, FREM1, FREM3, FRG2B, FRG2C, FRMD1, FRMD4B, FRRS1L, FSIP2, FST, FSTL5, FUT7, FUT9, FXYD6-FXYD2, FXYD7, FZD10, FZD8, GAB3, GABRA5, GABRA6, GABRQ, GAL3ST1, GALM, GALNT15, GALNT3, GALNT5, GALNT8, GAP43, GARIN4, GAS2, GASK1B, GATA1, GATA2, GATA4, GBP2, GBP5, GC, GCG, GCGR, GCKR, GCM2, GCNT4, GDF6, GFRAL, GGT6, GH1, GHRL, GIMAP2, GIMAP4, GIP, GJA10, GJA4, GJA5, GJA8, GJA9, GJB5, GJB6, GJC3, GJD2, GJD4, GLB1L2, GLB1L3, GLDN, GLP1R, GLRA1, GLYAT, GMCL2, GNLY, GOLGA8F, GOLGA8G, GOLGA8M, GOLGA8O, GOLGA8R, GP1BB, GP2, GPC4, GPNMB, GPR148, GPR149, GPR15, GPR150, GPR151, GPR15LG, GPR171, GPR18, GPR20, GPR22, GPR27, GPR37, GPR37L1, GPR4, GPR50, GPR52, GPR61, GPR85, GPR87, GPRC5C, GPRC5D, GPX5, GRAMD1B, GRIA1, GRIA2, GRIA3, GRIA4, GRIK1, GRIK2, GRIN2B, GRM1, GRM3, GRM5, GRM6, GRM7, GRM8, GRXCR1, GSDMA, GSDMC, GSTA1, GSTA2, GSTM2, GTF2A1L, GUCA1A, GUCA1C, GUCY2D, GUCY2F, GZMA, H1-3, H2AB1, H2AB2, H2AB3, H2AC1, H2AC7, H3-4, H3C1, H3C11, H3C12, H3C13, H3C3, H3C7, H4C1, H4C13, HACD4, HAND1, HAPLN1, HAPLN2, HAS1, HAS2, HAVCR2, HCAR1, HCAR2, HCAR3, HCLS1, HCN1, HCRTR1, HDC, HEPACAM2, HES2, HGD, HHIPL1, HIF3A, HIGD2B, HIPK4, HK3, HLA-DMB, HLA-DOA, HLA-DOB, HLA-DPA1, HLA-DPB1, HLA-DQA1, HLA-DQB1, HLA-DRB1, HMX2, HMX3, HNF1B, HNF4G, HNMT, HNRNPLL, HOATZ, HOPX, HOXA11, HOXA2, HOXA4, HOXB4, HOXB5, HOXC10, HOXC4, HOXC8, HOXD10, HOXD11, HOXD13, HOXD8, HPDL, HPGD, HPN, HPX, HRH2, HRH3, HS3ST2, HS3ST4, HS6ST2, HS6ST3, HSD17B3, HSPB7, HSPB8, HTR1A, HTR1F, HTR2A, HTR2B, HTR3A, HTR4, HTRA3, HTRA4, HYAL1, ICAM1, ICAM4, IFI27, IFI44L, IFIT1B, IFITM10, IFITM2, IFNL1, IGF2, IGFBP1, IGFL2, IGLON5, IGSF1, IGSF22, IGSF5, IHO1, IKZF1, IL10, IL13, IL17B, IL17C, IL19, IL1A, IL1B, IL1RAPL1, IL1RN, IL20, IL20RA, IL24, IL27, IL31, IL32, IL36A, IL36R, IL37, IL40, IL6, IMPG1, INS-IGF2, INSC, INSM2, IRAG1, IRS4, IRX3, IRX5, ISLR, ITGA8, ITIH2, ITLN2, ITM2A, IYD, IZUMO1, JAKMIP2, JAM2, JCHAIN, JHY, JPH1, JPH4, JSRP1, KANK4, KBTBD13, KCNA5, KCNA6, KCNB1, KCNB2, KCND2, KCNE3, KCNE4, KCNF1, KCNG3, KCNG4, KCNH2, KCNH3, KCNH5, KCNH6, KCNH8, KCNJ11, KCNJ13, KCNJ16, KCNJ5, KCNJ8, KCNK1, KCNK10, KCNK16, KCNK2, KCNK5, KCNK9, KCNN3, KCNQ2, KCNQ3, KCNT1, KCNV1, KCTD12, KCTD16, KCTD4, KCTD8, KDR, KEL, KERA, KIAA0040, KIAA1210, KIF1A, KIF25, KIF2B, KIF5C, KLF1, KLF17, KLHDC1, KLHDC8A, KLHL14, KLHL3, KLHL32, KLHL33, KLHL4, KLHL40, KLHL6, KLK14, KLK5, KLK6, KLK7, KLK8, KLRC1, KLRC3, KLRC4-KLRK1, KLRD1, KLRK1, KPRP, KRT14, KRT16, KRT17, KRT19, KRT20, KRT222, KRT23, KRT28, KRT31, KRT36, KRT38, KRT39, KRT4, KRT6A, KRT6B, KRT73, KRT74, KRT76, KRT77, KRT79, KRT83, KRT84, KRT9, KRTAP1-1, KRTAP4-5, KRTAP5-10, KRTAP5-2, KRTAP5-4, KRTAP5-9, KRTAP9-9, KY, KYNU, LAD1, LAMA4, LAMB4, LAMP5, LANCL3, LAX1, LBH, LBX1, LCE1B, LCE1F, LCE5A, LCK, LCN12, LDB3, LDHAL6A, LDHAL6B, LDLRAD4, LECT2, LEFTY1, LGALS4, LGALS9B, LGALS9C, LGI2, LGI4, LGR6, LHB, LHFPL5, LHX2, LHX3, LHX5, LHX8, LHX9, LILRB1, LIN28A, LIN7A, LINC02210-CRHR1, LINGO2, LIPG, LIPH, LIPJ, LIX1, LMTK3, LONRF3, LOXHD1, LPO, LRCH2, LRRC10, LRRC18, LRRC31, LRRC4B, LRRC69, LRRC72, LRRD1, LRRIQ4, LRRN3, LRRTM1, LRTM1, LSR, LTB, LTF, LTK, LUM, LUZP2, LXN, LY6H, LYPD1, LYPD6B, LYPD8, LYZ, MAB21L1, MADCAM1, MAG, MAGEA2, MAGEA2B, MAGEB10, MAGEB17, MAGEC2, MAGEC3, MAGEE2, MAJIN, MALL, MALRD1, MAN1A1, MAP1A, MAP1LC3C, MAP3K19, MAPK10, MAPK15, MAPK4, MARCHF11, MARK1, MARVELD3, MAS1L, MAST4, MAT1A, MATK, MBD3L1, MBNL3, MBOAT4, MC2R, MC4R, MCF2L, MCOLN3, MDFI, MDFIC, MDGA2, ME3, MECOM, MEF2C, MEI1, MEI4, MEIOB, MEP1B, MEST, MFAP2, MGAM, MIA2, MID2, MIP, MISFA, MKRN2OS, MLC1, MME, MMP10, MMP13, MMP2, MMP21, MMP23B, MMP28, MMP7, MMP8, MMRN1, MMRN2, MNX1, MOBP, MOG, MOGAT3, MORN5, MOS, MOV10L1, MPEG1, MPIG6B, MPP4, MPV17L, MPZL2, MRGPRD, MRGPRF, MRO, MROH7, MROH9, MS4A4A, MSANTD1, MSC, MSLN, MSMB, MSR1, MST1R, MSTN, MSX2, MT1A, MT1G, MT1M, MUC1, MUC13, MUC15, MUC16, MUC4, MUC7, MUSTN1, MYBPC2, MYBPC3, MYBPH, MYBPHL, MYCBPAP, MYCN, MYCT1, MYEOV, MYH6, MYH7, MYL11, MYL2, MYL3, MYL4, MYO1A, MYO1H, MYO3A, MYO3B, MYO7A, MYOD1, MYOG, MYOM1, MYOT, MYT1, NAALADL1, NALF1, NALF2, NAPSA, NAT2, NCAN, NCCRP1, NCKAP1L, NCKAP5, NCMAP, NDNF, NECAB1, NEDD8-MDP1, NELL2, NES, NETO1, NEURL3, NEUROD4, NEUROG1, NEXMIF, NFATC4, NFIA, NFKBIA, NGB, NHLH1, NHLRC1, NHLRC4, NINJ2, NIPAL2, NIPAL4, NKAIN4, NKAPL, NKX1-2, NKX2-5, NKX3-2, NLRP11, NLRP4, NMBR, NME5, NME9, NMNAT2, NOD2, NOTO, NOTUM, NOVA2, NOX5, NOXA1, NPAS3, NPBWR1, NPFFR2, NPHS1, NPL, NPM2, NPNT, NPR1, NPTX1, NPTX2, NPVF, NPW, NR0B2, NR2E1, NR3C2, NR5A1, NRG3, NRSN1, NRXN1, NRXN3, NT5C1A, NT5C1B, NTRK1, NTRK2, NTRK3, NTSR2, NUGGC, NUP62CL, NWD1, NWD2, NXPE2, NXPE4, NXPH2, NYAP2, OAS2, OCA2, ODAPH, ODF1, OGN, OIT3, OLAH, OLFM1, OLFM4, OLFML1, OLFML3, OLIG1, OLIG3, OLR1, OMP, ONECUT1, OPCML, OPN1MW, OPN1MW2, OPN1SW, OPRK1, OR10A6, OR10A7, OR10G2, OR10G4, OR10G9, OR10P1, OR10R2, OR10V1, OR10X1, OR11H4, OR11H6, OR12D2, OR13G1, OR13H1, OR14C36, OR1A1, OR1B1, OR1J4, OR1L1, OR1Q1, OR1S2, OR2AE1, OR2AK2, OR2B11, OR2B3, OR2B6, OR2C3, OR2D3, OR2G3, OR2K2, OR2L2, OR2M3, OR2T10, OR2Z1, OR3A1, OR4D5, OR4E2, OR4F15, OR4K17, OR4L1, OR51D1, OR51F2, OR51G1, OR51I2, OR51T1, OR52J3, OR52K1, OR52N2, OR56A3, OR56B4, OR5AN1, OR5B3, OR5L2, OR5M1, OR5M3, OR5T2, OR5V1, OR5W2, OR6A2, OR6C2, OR6C3, OR6C4, OR6C70, OR6C75, OR6C76, OR6F1, OR6M1, OR6N1, OR6Q1, OR7A5, OR7C1, OR7C2, OR8B12, OR8B8, OR8I2, OR8K1, OR8K3, OR9I1, OSM, OTOG, OTOGL, OTOP3, OTX2, OVGP1, OVOL2, OVOL3, OXER1, OXGR1, P2RX1, P2RX2, P2RX3, P2RX5, P2RY4, PABPC5, PABPN1L, PADI6, PAG1, PAK6, PALM2AKAP2, PALMD, PAPPA2, PARP15, PATL2, PAX1, PAX7, PAX9, PBOV1, PBX1, PCARE, PCDH10, PCDH19, PCDH7, PCDH8, PCDHA1, PCDHA11, PCDHA13, PCDHA2, PCDHA3, PCDHA4, PCDHA5, PCDHA6, PCDHAC1, PCDHB16, PCDHB4, PCDHB7, PCDHGA4, PCDHGA5, PCDHGA7, PCDHGA8, PCDHGA9, PCDHGB1, PCDHGB4, PCDHGB6, PCP4L1, PCSK1, PCSK9, PDC, PDE1A, PDE1B, PDE3A, PDE6H, PDHA2, PDILT, PDK4, PDYN, PDZK1IP1, PECAM1, PFKFB1, PGA3, PGA4, PGA5, PGBD3, PHACTR3, PHKA1, PI16, PI3, PIK3C2G, PIK3R5, PIK3R6, PINLYP, PIP5K1B, PIWIL1, PKD1L1, PKD1L3, PKIA, PLA2G1B, PLA2G3, PLA2G4A, PLA2G4D, PLA2G4E, PLA2G7, PLAAT1, PLAAT2, PLAC9, PLBD1, PLCH1, PLD4, PLD5, PLET1, PLGLB2, PLIN5, PLK5, PLLP, PLP1, PLPP7, PLPPR3, PLPPR5, PLSCR2, PLXDC2, PLXNA2, PNCK, PNLIPRP2, PNMA3, PNPLA1, PODN, POMC, POPDC2, POSTN, POTEF, POTEM, POU2AF2, POU2AF3, POU2F3, POU3F2, POU3F3, POU3F4, POU4F1, POU6F2, PPEF1, PPEF2, PPFIA2, PPM1E, PPM1J, PPP1R14A, PPP1R14D, PPP1R17, PPP1R1A, PPP1R27, PPP1R2C, PPP1R36, PPP1R3A, PPP2R2C, PPP3R2, PPP4R3C, PRAMEF1, PRAMEF4, PRAP1, PRB3, PRCD, PRDM14, PRDM8, PREX2, PRF1, PRKACG, PRKCQ, PRKD1, PRKG1, PRLHR, PRM1, PRND, PROC, PRODH2, PROK2, PROKR2, PROX1, PRR15, PRR15L, PRR20A, PRR20B, PRR20E, PRR23C, PRR23D1, PRR23D2, PRR5-ARHGAP8, PRSS22, PRSS3, PRSS33, PRSS50, PSAPL1, PSG1, PSG3, PSG4, PSG6, PSG8, PSMB11, PSORS1C1, PSORS1C2, PSTPIP1, PTGER1, PTGER3, PTGS1, PTPN5, PTPN7, PTPRZ1, PTX3, PVALEF, PXDNL, PXT1, PYY, RAB33A, RAB3C, RAD21L1, RAD51AP2, RAET1E, RAET1G, RAG2, RAMP1, RANBP3L, RAPGEF3, RAPSN, RASAL3, RASGEF1A, RASGRP2, RASGRP4, RASL12, RASSF9, RAX2, RBAK-RBAKDN, RBBP8NL, RBM20, RBM44, RBMXL3, RBP1, RBPJL, RCSD1, REDIC1, RELN, REM1, RERG, RERGL, RFPL1, RFPL4A, RFPL4AL1, RFPL4B, RFX4, RFX6, RGMA, RGS11, RGS4, RGS7BP, RHCE, RHCG, RHEX, RIMBP2, RIMS1, RIMS2, RINL, RIPPLY2, RLN1, RND2, RNF125, RNF17, RNF180, RNF183, RNF223, ROBO1, ROBO4, RP1, RPL3L, RPRM, RPTN, RSPH14, RSPH4A, RSPH6A, RSPO2, RSPO3, RTL3, RTP4, RUBCNL, RUNDC3B, RUNX1T1, RXFP2, RXFP3, RYR1, S100A14, S100A7, S100B, S100P, S1PR4, SAA1, SAA2, SAA2-SAA4, SAA4, SACK1A, SACK1B, SACK1E, SALL1, SALL3, SAMD5, SAMSN1, SATB2, SCG5, SCIN, SCN10A, SCN3A, SCN7A, SCN9A, SCRG1, SCT, SCTR, SDR16C5, SDR42E1, SEC14L3, SEC14L4, SEC16B, SELENBP1, SEMA3A, SEMA3E, SEMA4A, SEMA4G, SEMA5A, SEMG2, SEPTIN4, SERPINA12, SERPINA5, SERPINB11, SERPINB5, SERPIND1, SERPINI1, SESN3, SFMBT2, SFRP2, SFTPC, SFTPD, SGIP1, SGSM1, SH2D1A, SH2D1B, SH2D4B, SHANK1, SHC2, SHC3, SHCBP1L, SHH, SHISA3, SI, SIDT1, SIGLEC11, SIGLEC14, SIGLEC6, SIX3, SKAP1, SKOR2, SLAMF7, SLAMF9, SLC10A4, SLC13A3, SLC15A1, SLC16A8, SLC16A9, SLC17A9, SLC18A1, SLC22A11, SLC22A14, SLC22A2, SLC22A3, SLC22A8, SLC24A4, SLC25A27, SLC25A41, SLC26A9, SLC27A6, SLC28A3, SLC2A5, SLC32A1, SLC34A1, SLC35D3, SLC35F1, SLC35G6, SLC38A5, SLC38A8, SLC39A5, SLC43A3, SLC47A1, SLC47A2, SLC4A9, SLC5A10, SLC5A12, SLC5A4, SLC5A5, SLC5A7, SLC5A8, SLC6A11, SLC6A12, SLC6A15, SLC6A18, SLC6A20, SLC6A3, SLC6A7, SLC6A9, SLC7A13, SLC7A4, SLC7A8, SLCO2B1, SLCO4C1, SLCO5A1, SLITRK1, SMCO1, SMIM18, SMOC2, SMPDL3A, SMTNL1, SMTNL2, SMYD1, SNAP91, SNCA, SNCAIP, SNTB1, SNTG1, SNTN, SNX20, SNX31, SNX32, SOD3, SOHLH2, SORCS1, SOX3, SP5, SP7, SP9, SPAG11A, SPAG6, SPAM1, SPATA31D1, SPATA32, SPATA6L, SPDEF, SPEM2, SPHKAP, SPINK13, SPINK4, SPINK7, SPMIP11, SPMIP6, SPNS3, SPP1, SPRR1A, SPRR2G, SPRR4, SPTBN2, SPX, SRGN, SRMS, SRRM3, SRRM4, SSC4D, SSMEM1, SSTR1, SSTR3, SSX4, SSX4B, SSX5, ST20-MTHFS, ST8SIA2, ST8SIA3, ST8SIA5, ST8SIA6, STAP1, STEAP1, STH, STK26, STK31, STON1-GTF2A1L, STPG3, STPG4, STX19, STXBP5L, SULT1C2, SULT1C4, SULT2A1, SULT2B1, SUMO4, SUPT20HL2, SUSD4, SV2A, SVEP1, SVOP, SYBU, SYCP2, SYK, SYN2, SYNDIG1, SYNDIG1L, SYNE1, SYPL2, SYT13, SYT9, TAAR2, TAC3, TACR2, TAF1L, TAF7L, TAFA2, TAFA3, TAGLN3, TAL2, TAMALIN, TAS1R1, TAS1R2, TAS2R10, TAS2R3, TAS2R30, TAS2R39, TAS2R42, TAS2R46, TAS2R5, TAS2R50, TAS2R7, TAS2R9, TBC1D3, TBC1D3C, TBC1D3L, TBR1, TBX15, TBX21, TBXT, TC2N, TCAF2, TCHHL1, TCIM, TCP11, TDO2, TDRD10, TDRD12, TECTA, TEKT4, TEKT5, TENM1, TENT5D, TEX12, TEX22, TEX26, TEX28, TEX46, TEX55, TF, TFF3, TFPI, TFR2, THBS3, THEMIS2, THPO, THRSP, THSD7B, TIMP4, TIPE2, TLR4, TLR7, TLX1, TMC2, TMEM119, TMEM132B, TMEM132D, TMEM171, TMEM179, TMEM200A, TMEM213, TMEM225, TMEM31, TMEM37, TMEM40, TMEM45B, TMEM47, TMEM52B, TMEM71, TMEM89, TMPRSS11D, TMPRSS2, TMPRSS3, TMPRSS9, TMSB4Y, TMT1A, TMTC1, TNF, TNFAIP3, TNFAIP6, TNFRSF17, TNFRSF9, TNFSF11, TNFSF12, TNFSF12-TNFSF13, TNFSF14, TNFSF15, TNFSF18, TNFSF8, TNNI1, TNNI3K, TNR, TOPAZ1, TOX, TP53TG3, TP53TG3B, TP53TG3C, TP63, TPBGL, TPD52, TPD52L1, TPPP2, TPRG1, TPSG1, TPTE2, TRABD2B, TREH, TREM2, TRHDE, TRIL, TRIM10, TRIM31, TRIM43, TRIM50, TRIM54, TRIM6, TRIM63, TRIM69, TRIM71, TRIM73, TRIM74, TRIML2, TRMT9B, TRPA1, TRPM1, TRPM3, TRPM6, TRPS1, TRPV5, TSGA13, TSHZ2, TSKS, TSPAN1, TSPAN32, TSPAN7, TSPYL6, TSSK1B, TTC16, TTC34, TTLL10, TTN, TTYH2, TUBAL3, TXNRD3, TYR, UBASH3A, UBASH3B, UBD, UBE2NL, UBL4B, UBQLN3, UCP1, UGT1A1, UGT1A10, UGT2A1, UGT2A2, UGT2B15, UGT2B17, UGT2B4, UNC13C, UNC45B, UNC5B, UNC80, UNC93A, UPP2, UROC1, USP17L10, USP17L12, USP17L13, USP17L15, USP17L17, USP17L18, USP17L19, USP17L2, USP17L3, USP29, USP9Y, UST, VAMP5, VAT1L, VAX2, VCAM1, VENTX, VGLL2, VHLL, VN1R2, VNN1, VNN2, VPREB3, VRTN, VSIG1, VSTM2L, VSX1, VSX2, VTCN1, VWA1, VWA5A, VWDE, WBP2NL, WDR38, WDR64, WDR72, WDR87, WFDC10B, WFDC8, WFIKKN2, WIPF3, WNT1, WNT16, WNT2, WNT2B, WNT3A, WNT7A, WNT8B, WNT9B, WT1, XAF1, XAGE1B, XCL1, XCR1, XG, XK, XKR4, XKRX, XYLT1, YBX2, YIPF7, ZACN, ZAN, ZAP70, ZAR1L, ZBBX, ZBTB32, ZCCHC12, ZDHHC15, ZFP57, ZFR2, ZG16B, ZIC2, ZIC4, ZIM2, ZMYND15, ZNF100, ZNF135, ZNF155, ZNF177, ZNF253, ZNF354C, ZNF366, ZNF415, ZNF418, ZNF429, ZNF467, ZNF471, ZNF491, ZNF492, ZNF506, ZNF521, ZNF534, ZNF536, ZNF559-ZNF177, ZNF626, ZNF630, ZNF641, ZNF648, ZNF662, ZNF667, ZNF677, ZNF681, ZNF704, ZNF705A, ZNF705G, ZNF716, ZNF718, ZNF730, ZNF732, ZNF735, ZNF750, ZNF804B, ZNF816-ZNF321P, ZNF831, ZNF844, ZNF880, ZNF883, ZNF98, ZNF99, ZP4, ZSCAN10, ZSCAN5B, ZSWIM2, ZSWIM5
